Paper: PMC9191888
Source: Rummagene, which extracts columns of genes from supplementary tables. Genes are given as human symbols even where the study used another organism, and not in the table's order.

Column: elife-78555-supp4.docx-0-Name
Caption: where components and associated compound families were derived from PARAFAC modelling (Materials and methods; **Supplementary file 4**)  Table showing DOM components identified through PARAFAC modelling
Genes (5): C2 C3 C4A C5 C6
